Paper: PMC4760962
Source: Rummagene, which extracts columns of genes from supplementary tables. Genes are given as human symbols even where the study used another organism, and not in the table's order.

Column: 40203_2016_Article_16.nxml--Enzyme
Caption: Table **1**  Names and references for enzyme crystal structures explored in the current studyCYP1A2CYP2A6CYP2C9CYP2C19CYP2D6CYP2E1CYP3A4CPOP450camFABEstrogen receptorCellobiohydrolaseAvidinGlucokinase
Genes (10): CYP2B6, CYP2D6, CYP2C19, CYP2A6, CYP1A2, CYP3A4, CYP2C9, CYP2E1, FANCB, CPO
